Paper: PMC11962168
Source: Rummagene, which extracts columns of genes from supplementary tables. Genes are given as human symbols even where the study used another organism, and not in the table's order.

Column: 41598_2025_Article_89458.nxml-Table_6-Functions; 41598_2025_Article_89458.nxml-Table_7-Functions; 41598_2025_Article_89458.nxml-Table_8-Functions; 41598_2025_Article_89458.nxml-Table_9-Functions; 41598_2025_Article_89458.nxml-Table_13-Unnamed_0; and 2 more
Genes (10): ATP5PF, F10, F11, F12, F2, F3, F5, F7, F8, F9

Column: 41598_2025_Article_89458.nxml-Table_31-Function_name
Genes (8): ATP5PF, F10, F2, F3, F5, F7, F8, F9
